Source: Rummagene, which extracts columns of genes from supplementary tables. Genes are given as human symbols even where the study used another organism, and not in the table's order.

Genes (6): CLEC10A, COL2A1, GAPDH, MMP3, MMP9, MRC1
Column: fimmu-12-666361.nxml--Gene
Caption: PCR detection system using SYBR Green reagent (Toyobo) (30). Primer sequences are listed in **Table 1**  Primers used in this studyCD206CD301Arginase1GAPDHMMP3MMP9COL2A1Aggrecan

Paper: PMC8217759
